Paper: PMC13706471
Source: Rummagene, which extracts columns of genes from supplementary tables. Genes are given as human symbols even where the study used another organism, and not in the table's order.

Column: v1.xml-Table_7-Gene
Genes (15): GATM, UBA52, IRX2, CYP4A11, DNAH10, UBB, HS6ST3, OTUD1, CER1, CYP3A43, DUOX1, RPS27A, CDK6, COL25A1, UBC

Column: v1.xml-Table_8-Gene
Genes (20): CDK6, DAO, DUOX1, CER1, IL36G, COL25A1, UBB, DNAH10, GJB2, CHMP4A, LIPJ, UBA52, OTUD1, GATM, IRX2, CYP3A43, HS6ST3, CYP4A11, UBC, RPS27A
